Paper: PMC6073120
Source: Rummagene, which extracts columns of genes from supplementary tables. Genes are given as human symbols even where the study used another organism, and not in the table's order.

Column: ijms-19-01886.nxml--Adaptors
Caption: increased and decreased expression in multiple human patient tumor types compared to normal control (**Table 2**)  Expression of endocytic adaptors associated with PAR trafficking in human cancers. The expression of the key endocytic adaptors implicated in PAR trafficking was analyzed using the GEPIA database tool. The table is a summary of the different types of cancers that display an upregulation or downregulation of various endocytic adaptors compared to normal tissue. ND, not detectedPDCD6IP (ALIX)STAMBP (AMSH)AP2A1 (AP-2)AP3B1 (AP-3)ARRDC3ARRB1 (β-arrestin-1)ARRB2 (β-arrestin-2)CBLCHMP4BEPN1 (Epsin-1)HGS (Hrs)RAB11ARAB11BSNX1TSG101USP8WWP2
Genes (9): ARRDC3, CBL, CHMP4B, RAB11A, RAB11B, SNX1, TSG101, USP8, WWP2
